Gene lists read by software from the paper's tables and supplementary files (Rummagene). Names were converted to human gene symbols, whatever the organism studied; row order is not kept.

Genes (42): ACADSB ALDH1B1 ALDH1L2 ATP5F1C ATP5PB COX4I1 COX5A DLD ECHS1 ETFA ETFB FH GLUD2 GOT2 HADHB HSD17B10 IDH3A IDH3B IVD MRPL10 MRPL12 MRPL21 MRPL39 MRPL4 MRPS2 MRPS27 MRPS31 MRPS7 NDUFA10 NDUFAB1 NDUFS1 NDUFS3 PDHB PDK1 PDK3 PTCD3 PYCR1 PYCR2 SDHA SHMT2 SUCLA2 TIMM44
Column: v1.xml-Table_1-Protein_Name

Paper: PMC6443411
